Paper: PMC7790864
Gene lists read by software from the paper's tables and supplementary files (Rummagene). Names were converted to human gene symbols, whatever the organism studied; row order is not kept.

Column: v1.xml-Table_1-Gene_name
Genes (7): ADTRP, BCAT1, CENPQ, FOXN3, LYG2, MC3R, ZNF875
